Gene lists read by software from the paper's tables and supplementary files (Rummagene). Names were converted to human gene symbols, whatever the organism studied; row order is not kept.

Genes (325): SLC38A3 PKN1 SLC30A9 PCGF3 PFKP RWDD3 LRIT2 KLK3 CA4 PXMP4 SSUH2 NR5A2 ZNF84 NPEPPS SPRED2 HSPA4 CDH22 OR2L13 KMT5A ADAM33 FMN2 INSYN1 SBK2 TBCD DACT2 CDH2 CHL1 RFC3 COL23A1 SORCS2 MAN1C1 SLC6A12 CADM1 COL7A1 AQP4 PKNOX2 AHCY SLFN12L KDM4E KCNG2 ZNF17 SCG2 ACBD5 ANO8 LIPG TENM4 NKAIN4 SRRM4 MCC SLC1A7 NALCN SNPH CARTPT C11orf87 SGPP2 DCLK1 MOCS1 HOXA1 TCF21 TM4SF1 KIF2A CCNC COP1 MOBP MTMR3 SNTG2 MDGA1 RARRES2 HTR4 GNG13 APOBEC3B FAM162B ISL1 DENND2A C3orf62 TMOD1 LRRFIP1 MCF2L DPP6 LATS2 UBE3C VWA1 ATP8A2 PEBP1 CDAN1 ATG7 ZNF263 SLC1A2 AGO2 FAM234A CERS3 PGLYRP1 ACOT11 SMCHD1 THSD4 COL9A1 MAP3K7 CAV1 FBXL16 FSTL5 LRATD1 SMOC2 OR2M2 ARHGAP11B ACTC1 ARHGEF12 ALPG GAD2 ACP4 MYO1D SELL IGF1R CACNA1A DRC1 EXOC4 PPP2R2C EPHA8 HLA-A KRT12 STK32C FBXW12 HS3ST3A1 SLC12A8 GFRA1 SLC12A5 MIB2 CCL26 PTPRE MAPT BTBD3 BCAM ZNF670 NOXO1 HOXA6 FBXO47 GALR1 DLG4 FRRS1 STARD7 ZNF705A SYT7 ST8SIA2 LSAMP NRG1 ZFYVE1 NLRP2 EBF2 MAGI1 ZNF331 ZMYND11 TBX20 ANKRD46 MPPED2 TEKTL1 OLFM1 DDAH1 PDLIM1 MFSD2A ARHGEF10 WNT3A EVA1B MLXIPL COL4A2 BOK CAMTA1 SYNJ2 AATF SLC4A3 GABRR2 CTNNA2 SFRP1 SEC16A KCNK15 STAB2 KIF26B BAHCC1 AQP12A C2orf80 LMX1B EBF3 DNAJB13 KLF6 PRLR CACNA2D3 HLA-DRB1 DRICH1 ST8SIA3 CFHR5 SPEG ADAP1 STARD13 FOXI2 GRTP1 CUEDC1 SUSD4 XKR6 PCDHB13 KRTAP11-1 EPS8L1 ATP2B2 NOX4 TERF1 SDHAF1 CRHR1 EIF3J HDLBP UQCC4 CYP4F22 SSBP4 CCKBR KCP BICC1 EGLN1 JRK SULT2B1 CXADR CCDC144A SDR39U1 ARHGEF19 SOSTDC1 TUBB6 MTMR9 SPAM1 PLCXD3 ROR1 MGAT5 TMEM108 CHST1 GALNT9 AHRR C2orf69 CBLN4 ADGRD2 CLSTN2 MINDY1 GPR26 CCDC198 KCNB2 DACH1 KCNJ5 IFT38 SMTNL2 ADORA1 LYSMD4 LRRIQ4 HS3ST3B1 RCVRN ETFB B3GALT5 NUAK1 LHX3 GLP1R RDH13 POU2AF2 HOOK2 DYNC1I1 AGAP1 VN1R5 SLC6A3 FBLN7 UGT3A1 SH2B2 EMP2 WNT7B CORO6 ETNPPL NEDD4L DUSP29 ASB18 ASIC2 SEZ6 PTGFRN KIRREL3 MAPK4 SPTBN4 TRIM10 PNLIPRP2 ARHGAP18 KHDC1 TMEM266 SERPINE1 ARHGAP44 PTPRN2 TENT4B MED24 NBR1 CCDC57 CCDC8 FEZ1 RXRA ZBTB46 VAV2 PKDREJ PTCH1 VKORC1L1 FUT9 YPEL2 SACK1H IGF2R NRXN3 KCNH2 SMAD3 HCN4 PAPPA2 SLIT1 GRIN2B HOXD10 PAX5 ZIC4 TMEM232 SKA1 MGA HHIPL1 COX6A2 PRTG MAML3 ADARB2 SPO11 MIDEAS SERPINA11 RARB BAIAP2L1 RNFT2 SMC1B NUDT9
Column: sj-xlsx-3-alr-10.1177_25424823251341176.xlsx-TableS2-Unnamed_2

Genes (51): MAN1C1 KLK3 BCAM ARHGAP44 ALPG KMT5A MIB2 GABRR2 CYP4F22 SKA1 MTMR3 EVA1B SSBP4 CACNA1A RDH13 CRHR1 AQP4 PDLIM1 SERPINE1 DUSP29 NOX4 VAV2 BTBD3 NPEPPS CDAN1 PGLYRP1 HOXA6 ANKRD46 MIDEAS C11orf87 ATG7 PRLR DACH1 BOK LRRIQ4 UGT3A1 DDAH1 IGF1R KRTAP11-1 AGO2 SMCHD1 HDLBP SBK2 EIF3J PEBP1 SRRM4 RARB BICC1 ZMYND11 TENT4B ADAP1
Column: sj-xlsx-4-alr-10.1177_25424823251341176.xlsx-Hoja1-Unnamed_4

Genes (49): LRRIQ4 RARB BTBD3 SSBP4 ZNF138 RCOR3 UTP14C PEBP1 CDAN1 BOK UGT3A1 CRHR1 ATG7 SRRM4 SMCHD1 MIDEAS SERPINE1 PGLYRP1 UNKL RDH13 PDLIM1 KRTAP11-1 KMT5A IGF1R MIB2 ZMYND11 PGPEP1L GABRR2 HDLBP SBK2 LTF VAV2 BICC1 MAN1C1 NPEPPS BCAM C11orf87 DACH1 AGO2 ANKRD46 ALPG AQP4 ADAP1 KLK3 PRLR CACNA1A TENT4B ARHGAP44 MTMR3
Column: sj-xlsx-5-alr-10.1177_25424823251341176.xlsx-Sheet_1-Unnamed_2

Paper: PMC12059436
